Paper: PMC8150495
Source: Rummagene, which extracts columns of genes from supplementary tables. Genes are given as human symbols even where the study used another organism, and not in the table's order.

Column: thc-29-thc218023.nxml--Target_gene
Caption: targets and active ingredient targets, 34 overlapping targets were considered as candidate targets (Table **2**)  Related parameters of potential targets of Shanmei CapsuleAKR1B1AKR1B10MMP2MMP9MMP1MMP3MAPTARHMGCRCYP19A1LDLRESR1ESR2ALOX5ABCB1AHRERBB2EGFRMPOABCG2FABP4FABP1PPARγPPARαCNR1PTGS2F2NR1H4ELANEHSP90AA1MAPK8MAPK14NOS3NOS2
Genes (33): ABCB1 ABCG2 AHR AKR1B1 AKR1B10 ALOX5 AR CNR1 CYP19A1 EGFR ELANE ERBB2 ESR1 ESR2 F2 FABP1 FABP4 HMGCR HSP90AA1 LDLR MAPK14 MAPK8 MAPT MMP1 MMP2 MMP3 MMP9 MPO NOS2 NOS3 NR1H4 PPARA PTGS2
